Paper: PMC3749936 (part 1 of 3)
Gene lists read by software from the paper's tables and supplementary files (Rummagene). Names were converted to human gene symbols, whatever the organism studied; row order is not kept.

Column: pgen.1003709.s003.xlsx-FIGURE6A_-_Control-Unnamed_7
Caption: less enriched, for ASD missense de novo mutations (p = 1.2×10−3) (Figure 6D and **Dataset S3**)  Details of the missense de novo mutations that are located within the high-interest region (PolyPhen-2 > = 0.95 and RVIS Percentile < = 0.25) for each of the control, severe intellectual disability, epileptic encephalopathy, and autism spectrum disorder cohorts. Putative loss of function SNV de novo mutations among the intolerant genes are also provided, but not plotted in Figure 6.(XLSX)  Click here for additional data file
Genes (33): APEX2, ZBTB34, RANBP9, TLL1, SHPRH, SREBF2, MED12L, MKNK2, MAN2A1, PLXNB1, RABEP1, RNF123, THSD7A, OSBPL3, RUSC2, TRPS1, GRM4, AGBL5, KLC2, PTCH1, NSD1, RETREG3, HIPK1, ANPEP, FBN1, SCP2, CDC123, SEPTIN9, MADD, PLXND1, HEATR5B, NF1, LAMA4

Column: pgen.1003709.s003.xlsx-FIGURE6B_-_Severe_ID-Unnamed_7
Genes (28): CUX2, SLC2A1, TNKS2, STAG1, MIB1, AGO1, GRIA1, CAMK2G, ZBTB18, RAPGEF1, KCNH1, UBTF, TNPO2, GRIN2A, ARFGEF2, CERT1, RB1, SCN2A, TRIO, TANC2, LRP1, CNGA3, CTTNBP2, ZNF540, STXBP1, DLG4, SCN8A, SATB2

Column: pgen.1003709.s003.xlsx-FIGURE6C_-_EE-Unnamed_7
Genes (34): MYH6, SCN2A, DENND6B, DNM1, SCN1A, KCNQ2, CACNA1A, CDKL5, SLC16A3, TRIO, NSD3, USF3, ANK3, SLC1A2, CUX2, SMURF1, GABRA1, ATP2B4, GRIN2B, SCN8A, GABRB3, THOC2, SMG9, GNAO1, NLGN2, HIPK3, GRIN1, FASN, TRRAP, STXBP1, ZFHX3, SPG7, NR1H2, KMT2A

Column: pgen.1003709.s003.xlsx-FIGURE6D_-_ASD-Unnamed_7
Genes (93): ANTXR1, CACNA1S, CNOT1, NTNG1, SETD5, CASK, MYH9, CHD1, CIT, HDLBP, SEMA4G, THBS3, PDGFD, MYO9B, RGMA, CACNA1E, NR4A2, SLC4A2, UGGT1, HNRNPUL1, TRRAP, BCORL1, DBR1, MADD, ASB14, PTPRM, GTF3C1, SDHA, ZNF445, CACNA1D, VPS18, MSH6, HDAC9, AGO1, TOP3B, HRH2, ZNF451, NOTCH3, LRP1, STXBP1, FN1, MYOF, VPS4A, NAV2, SYNRG, LZTR1, CHD3, PIAS1, KMT5B, EP400, FBXO10, CDH5, GSE1, SGSM3, NCOR1, SUPT16H, EIF4G1, GRM7, MYH10, SV2B, SRGAP3, MTCL3, SCN1A, SCN2A, DENND5A, TRIO, EIF3G, ADCY5, CAMSAP1, CHD7, UBE3C, EHD2, BMP1, OBSL1, CPZ, KIRREL3, ADGRB3, C3, DICER1, SND1, NIBAN2, DNAH2, SBF1, GABRB3, ABCA2, PCNX1, RELN, NISCH, ZC3H12B, MRTFB, SLC6A3, RHOT2, GALNT9

Column: pgen.1003709.s003.xlsx-LoF_DNMs_not_plotted-Unnamed_7
Genes (49): CHD2, NRXN1, KATNAL2, NBEA, RYR2, LARGE2, CHD8, CSDE1, TRIP12, THSD7A, SVIL, SETD5, WDFY3, SCUBE2, FAM91A1, GRIN2B, MYO5A, KMT5B, CELSR1, NUAK1, NFIA, CACNA2D3, TBC1D23, EPHB2, SLC7A7, KANK1, SYNGAP1, CHAMP1, NCKAP1, IQSEC2, PHIP, SCN1A, SLC35A2, CDC42BPB, RELN, ITGA5, SCN2A, DHX15, ZNF292, TRPM5, KIAA0232, DCX, KMT2C, ZMYND11, VPS37A, STXBP1, MYT1L, ANK2, SETBP1

Column: pgen.1003709.s001.xlsx-Dataset_S1-OMIM_disease_genes
Caption: “recessive,” and “non-disease” genes using the OMIM database (accessed 3rd December 2012) (Methods and **Dataset S1**)  The adopted OMIM and MGI gene lists (last accessed 3rd December 2012).(XLSX)  Click here for additional data file
Genes (2331): NPR2, PNPLA2, TRPC6, FXYD2, AMELX, CDSN, RNF168, TTBK2, SEC23B, PORCN, SENP1, SUFU, JARID2, TGFB3, PDE11A, GJA5, MYH7, NGF, MUTYH, ALDH18A1, CCBE1, PPP2R2B, ZNF81, SALL1, ACTG1, CYP26B1, EPB41L1, ABCA3, LAMB3, MAPK10, PSEN1, MYO7A, ALDH7A1, WDR11, DNAI1, ABCC9, SLC25A19, NPAS4, SNCA, AURKB, TTR, PITPNM3, COG7, SNAP29, PIGV, SLURP1, WRN, TGM1, PFKM, ACSF3, PPARD, DMPK, CRLF1, STXBP1, NFIX, RNF170, EIF2B2, HSPD1, PRRX1, ERBB2, SHC1, AGPS, PROS1, TOP1, TMC1, SERPINC1, LDLR, B2M, CTSK, STX1B, ACAN, PSMC3IP, WT1, TBX3, CYP7B1, PRF1, EYS, JPH3, SUOX, CLN5, NSDHL, AGXT, CHSY1, CREBBP, SMARCA4, SKIC3, NDUFA2, GDF5, STXBP2, TF, AUH, BEST1, MMP9, NOTCH1, MTHFD1, DIAPH3, MYLK, SOBP, SPTAN1, COQ9, COL4A5, HOXA2, ACADM, MSRB3, GRIN1, NHS, ATM, HYCC1, ERCC1, PRODH, EXT1, HPS5, IDH2, TGFB1, PEX26, POLG2, RTTN, XRCC2, TH, HUWE1, ZBTB24, NLRP7, MGAT2, CDH23, SLC17A8, TREX1, ACHE, GNRHR, LHCGR, PROKR2, BRCA1, BRCA2, CEP63, PTPN11, MKS1, FCN3, CD19, PRKAR1A, IER3IP1, ALG12, SLC2A1, CDKN2A, CAMK2A, CDKN1B, FGF14, TRAPPC2, TMIE, FGFR1, ZNF750, ATCAY, COX10, MC3R, ARG1, NSD1, CDHR1, PLA2G6, SLC25A13, RGS9, WNK1, LITAF, F5, MMACHC, AP5Z1, ATP6V0A4, NCF4, NODAL, UQCRQ, KRT74, ADAMTS2, ZNF644, FXN, NAGPA, RSPO4, TUFM, MKKS, MID1, SECISBP2, PLOD2, NDUFAF3, DIP2B, GAN, SFTPC, KRT13, RPGRIP1L, CERS1, LBR, SCN8A, RFT1, BLNK, IL1RN, AMHR2, GUCY2D, COX4I2, PHKA2, FLVCR2, LRP5, SDHD, CX3CR1, EARS2, ALAS2, ANK1, MC2R, PEX7, SLC45A2, SH2D1A, SGCE, TBP, AXIN1, KRT17, ATL1, FANCL, ADIPOQ, PLCE1, PRX, CLEC7A, HPS3, CYP17A1, RGR, AGPAT2, CSRP3, GRIA3, UPF3B, KCNK18, RSPH9, CHMP4B, RAC2, SOS1, TMC8, OPN1SW, THAP1, TIMM8A, NPHS2, COL6A2, GLE1, RPE65, CD59, GJC3, RAB40AL, TEAD1, CABP4, TNNT3, CASP9, MLC1, MIB1, CLN3, ABCD3, FSHR, CLN6, ROR2, RIPK4, CCT5, GATA1, ATAD1, NME8, TMPO, CEP57, CXCL12, BAX, CHUK, PRKAB1, ITK, NF1, GLIS3, CASP8, AMACR, EFEMP1, SYNE1, RAB3GAP1, GORAB, SLC39A4, SLC5A1, IL21R, XDH, ADSL, COX6B1, SLC6A8, FUT6, SEPTIN12, ANO10, HADH, ATRN, KIF21A, HOXB1, ATP6V0A2, TSEN34, NPC1, GJB6, HDC, ATP2C1, PCNT, TRPM4, GLRA1, COL9A1, CYP1B1, B3GLCT, BFSP1, LAMB2, ILDR1, ALX3, MSH2, DNMT3B, KCNE3, NBAS, PHKA1, EMX2, EFTUD2, SERPING1, AAAS, GALK1, ADAMTS17, SMARCB1, ZEB2, EDAR, SIX1, F12, FANCD2, TECTA, GALNS, EZH2, COL4A3, NR0B2, HTR1A, HTT, RAB23, PLG, MTMR14, ATN1, SUMF1, MOG, SLC10A2, ORC1, RFX5, TBXT, BBS7, PCCA, TCF12, TCF4, KRT10, CST3, SEPSECS, WDR19, ATOX1, SEMA3A, SELENON, BMP4, LTA, SLC2A2, FHL1, PKHD1, PAX2, CHST6, ATP2B2, ANTXR2, MTR, MAFB, RPL35A, SLC40A1, COQ6, ROM1, CHST3, NEUROD1, WNT5A, COG4, ARHGEF10, TSHZ1, ANOS1, PC, GUCA1A, ABCB6, TEK, AP4S1, RPS7, GH1, PLOD3, GRHL2, SLC1A3, PEX1, RSPO1, SOX9, ADA, ITGA2B, PIGL, SLC19A3, ACVRL1, TRMU, KRT14, CRYM, EIF2B4, CYP11B1, CNGB1, NDE1, CYP24A1, IGF2R, EFNB1, LMX1B, TBX21, FLCN, TBX19, ACADS, STS, TRIOBP, PAX3, RP1, ZDHHC9, XPA, HAMP, CHST14, COL11A1, SUGCT, TGM6, NHLRC1, POU3F4, CD79A, NDUFS6, LIAS, PAX4, RAD51C, LTBP3, PRKAG2, SEMA4A, CETP, SERPINF2, ALDH4A1, BTK, MYC, GCK, TECR, PSEN2, PRPF31, ASXL1, SPINT2, DGUOK, RPIA, STAR, HCFC1, EXOSC3, CSF2RB, ATP13A2, FANCG, PTH, EIF2B1, IRF6, APCDD1, WDR72, WDR35, DSG4, C5, FOXP2, PNPO, PRCD, CLCNKB, DLL1, IDS, NFKBIA, GUSB, ERCC2, PSMB8, UTP4, AGA, KCNA5, PDSS1, COLEC11, ATR, VWF, TNNT2, TFR2, SCNN1A, CLCN5, CEACAM16, ACAD8, FUCA1, CCDC39, GALC, MVK, UBIAD1, ST14, ADAMTS13, KRT6A, EDARADD, CACNB4, GNMT, SLC7A9, CHRNA1, ZNF592, RNASET2, DSG1, FREM1, PAH, DPM3, RTN2, CYLD, LDLRAP1, HSD3B7, CD4, MYOC, NPHP1, CHD7, PEX12, ATOH7, TNFSF11, LGI1, KDM6A, MRE11, BCKDHB, F2, SMS, MYBPC1, CLCNKA, TRPM6, VKORC1, ALG1, INVS, NEK1, GAA, C3, SBDS, NOP10, AIRE, PTPN14, ROBO3, PLCL1, ANTXR1, CALM1, EVC2, NKX2-5, HOXA1, COL11A2, STAT3, SGCB, CCN6, CCDC40, CD96, ACTB, SRD5A3, DNAJB6, SLC4A4, TAP1, MTAP, RNASEL, FA2H, RTN4, CAPN3, ALMS1, TRIM32, CILK1, SLC12A1, CP, KANSL1, PLP1, FLT4, ADAMTS10, HADHB, NOS2, COL6A3, HNF1A, TOR1A, KITLG, LAMP2, INSR, CLCN7, C9orf72, CEP164, ITGB4, BRAF, HOXD13, TSC1, CAMTA1, AHI1, LFNG, DNAI2, CHRNA4, CCDC8, SLC39A13, PLCG2, FBN1, CYP2B6, FBP1, FLNC, COG6, PNPT1, PHF8, UBA1, COLQ, LAMA3, NETO1, MYO6, ENO3, RAD21, DNMT1, GAL, PEX11B, RNASEH2B, SLC35A1, GPSM2, LMBR1, GHR, UROC1, KARS1, ENPP1, TMEM165, DISC1, WDR62, UBQLN2, MBTPS2, NF2, CREB1, MYO3A, XIAP, YARS2, OCLN, MCOLN1, TUBA1A, PATZ1, ITCH, JAK3, PRPS1, KRAS, ELP1, PMP22, HSPG2, COX15, TP63, C1QB, DLAT, TMEM126A, CLCN2, ERCC3, VPS33B, PIGO, ITGA3, ACSL4, OTOF, SGSH, CDT1, CPLANE1, CDON, MTO1, DICER1, BMP1, CYP11A1, ZBTB16, SNCB, NMNAT1, PUS1, RIMS1, DPM1, FRAS1, TAT, BCKDHA, CEP135, PEX2, ZFPM2, SPG11, PDHX, RAG1, MYO15A, FGG, GSTP1, AHCY, GIPC3, UGT1A1, RMND1, TNFRSF11A, DYRK1A, SLC6A2, TMEM43, GABRG2, AIP, DPAGT1, MEF2A, STK11, RDH5, F9, IL12B, RPGRIP1, DYM, BBS12, HOXD10, GBA1, TBX22, CA2, CHAT, BAG3, ETFDH, TNF, GOT1, DHDDS, HPRT1, BLOC1S6, HNF1B, NOD2, MMP1, CDKL5, CHRNE, LRP2, LRRC8A, FLNA, GRN, VIPAS39, PHOX2B, RBM20, GATA2, CC2D2A, RIN2, ANGPTL3, COA5, NDUFV2, MYH2, KRT85, MYO1A, NECTIN1, ZFP57, ANO5, MPDU1, TP53, HINT1, MAN2B1, COL4A1, CFAP57, DARS2, NDUFAF1, KRT83, SGCG, MTPAP, DSG2, CABP2, BRAT1, VCL, SLC25A4, APOA5, ADGRV1, SLC9A6, ZNF41, SETX, CDH1, FERMT1, SNRNP200, TAF1, TBXA2R, GRM1, NPM1, TNFRSF11B, ACTN4, SLC12A3, ALG6, C8B, RDH12, DCLRE1C, CYP3A4, TDP1, RUNX1, EPCAM, NDUFB3, SPTBN2, GGCX, CD8A, SLC16A1, HEPACAM, CACNA1A, SOD1, FGF23, SC5D, TACSTD2, BLK, EDNRB, TRPV4, DLG3, PIK3R2, AASS, DYNC2H1, CRYBA4, ADGRG1, TCOF1, TMLHE, SALL4, MGRN1, MED13L, SLX4, VANGL2, TLR2, PDGFRA, PTPRO, PEX14, GDF3, HPS4, NDUFA9, PDE6A, RAD50, ATP1A2, SPAST, CYBB, NTRK1, CD44, GP1BA, FGFR2, CIB2, ABAT, KCNJ13, FANCI, MATR3, MAN1B1, POMT2, ALOXE3, ABHD12, MPI, CPN1, MED25, HNF4A, MFRP, CELF4, PGAM2, NDUFA10, KCNJ2, TGFBI, YARS1, FOXN1, BLVRA, PSENEN, POLR3A, KNL1, SLC26A2, CFL2, MAD1L1, PTCH2, RBM8A, MERTK, PDSS2, CRB1, DLX3, UNC79, AURKC, OPTN, TBCE, MFN2, SLC34A2, CDKN1A, IL7R, SART3, TSPEAR, OPN1LW, COL17A1, ENG, CEP290, NAT1, SMAD4, RSPH4A, AFG3L2, NDUFV1, BPNT2, NDUFAF4, CLCF1, CEP41, TNNI2, DDOST, NOTCH3, CSF1R, SUCLG1, PROM1, RUNX2, STX11, ROBO2, MTTP, EIF4G1, DLX5, AXIN2, C7, ACADSB, CHM, PRG4, RD3, PTPRR, SCN9A, VCP, SLC22A12, SLC30A10, TPM3, LYST, KCNK9, NAPB, MEN1, MEGF10, ABCA4, MPC1, TYK2, SPTLC1, TMPRSS15, SDHA, TJP2, PROZ, JAM3, CCL5, TG, ESCO2, TUBB1, SMARCAL1, SDHC, SLC34A3, NDUFS2, TMC6, ARHGAP26, IRF1, NDUFAF2, ANKRD11, ALDH3A2, CUBN, MS4A1, MYOT, DDC, TPO, SCN4A, MTM1, FLT3, ATP6AP2, MLH1, MUSK, OSTM1, DNAJC5, LRBA, GPHN, PCDH19, PLAU, IL36RN, ASL, MATN3, PPARG, AP3M2, SAMHD1, PKP2, G6PC3, PYGL, ADARB1, TSEN54, APRT, KRT3, BBS2, POMP, TYRP1, DOLK, ZFYVE26, ZMPSTE24, DES, HBD, KCNJ11, FTSJ1, CBS, SPRED1, SOX2, ETHE1, CRYAB, TGM5, KCTD7, SLC6A4, DDB2, FANCC, IL4R, GDAP1, AKR1C2, NEB, CUL3, CD2AP, SPTA1, PRPH, KIF1A, OPA1, PFN1, COL18A1, LCA5, LARGE1, F13A1, MYL3, DGKD, CACNB2, FSHB, GLUD1, MYL2, RTN4R, GCM1, KLK4, SBF2, IGF1, NDUFAF5, MC1R, GYS2, TPK1, KCNJ10, GRIK2, PCARE, CHKB, RPS6KA3, RP1L1, SGCA, ARL13B, STAT1, CYP2R1, ALX1, KCNA1, MAP2K1, IGBP1, PRICKLE2, DNAAF11, GNS, PPIB, SKIC2, GLA, NHP2, TRIP11, XPNPEP3, NHERF1, MCFD2, USF1, LHX4, GTF2H5, SLCO1B1, CHRM3, BMPER, NOTCH2, FAM20A, KDM6B, LMF1, TICAM1, ABCC6, HPSE2, CRX, NAGA, SCN1A, KCNE2, ERCC4, CD320, EP300, ACO2, KCNA4, GOSR2, ETFB, GNAT2, SYP, TFEB, POLR3B, GNRH1, ACAD9, RASA1, SCO1, LIPA, EIF2AK3, CLRN1, GFI1, ARHGAP31, GLYCTK, P3H2, AIMP1, SLC3A1, IQCB1, LAMC2, RBM10, GNAI2, MED23, PTH1R, ACADVL, SLC2A9, GHSR, GAD2, ATXN7, POLG, SMOC1, LDB3, KIF22, ROGDI, SPG7, TUBGCP6, SPATA7, DOCK6, PIGM, MAP3K12, MOGS, GATAD1, HSD3B2, ANK2, UBR1, HEXA, CDH15, SLC26A5, KRT1, GLDC, TBX15, ILF2, HYLS1, ZIC3, FAH, DNAH5, KCNQ3, PLA2G7, WNT7A, ABCD1, PIGA, SYCP3, POLR1C, PHKG2, ATPAF2, HOXA11, CSF2RA, PTS, BCKDK, POR, PROC, PDP1, HMGCS2, UBE3A, PDGFB, KIF5A, TGFBR2, FANCM, NR3C2, PEX6, F11, DIAPH1, CAV3, SMAD9, KCNJ1, DKC1, SRPX2, HOXA3, OPHN1, ANG, VAX1, HSD11B2, VPS35, MYO5A, FN1, SCO2, MRPS22, ALDH6A1, CACNA1F, TPM2, NOG, TLL1, DPYD, FAM20C, MRPL3, PHYH, CTSA, DMGDH, MASP1, SLC2A4, KLF11, IL2RG, GAMT, SUMO1, IMPG2, LRSAM1, GJB1, NIPBL, GFM1, ZNF423, BBS4, DOCK8, STK4, OSMR, EMD, CEP152, RLBP1, POMGNT2, ECE1, DNAL1, HPGD, TNNT1, NPC2, HSF4, C9, SLC2A10, BBS5, AGRN, PRSS1, PDHA1, SLC27A4, HRG, CASQ2, RFX6, TSG101, RDX, SYNGAP1, WDPCP, IL31RA, MYH11, S1PR2, COL4A4, KERA, VCAN, NLRP3, IL11RA, TEF, ABCC8, MAP3K1, ACTA1, ALX4, ELANE, BCOR, GK, CPT1A, GABRA1, NRXN1, IGHMBP2, PRRT2, VANGL1, HLA-DRB1, LRP6, PTCH1, IFNGR1, COQ8A, CYP27A1, CPA6, GCM2, CD40, JUP, NPPA, GABBR2, ABCC2, SERPINA6, SGCD, LRP4, MLPH, FKBP10, PEX19, CFAP418, SDHB, SMARCAD1, THPO, C1S, TTN, TRAF3, FAS, CDK5RAP2, ZNF711, VEGFC, TGFB2, RAI1, CORIN, PITX1, SRP72, GBE1, PITX2, MYH14, CYP11B2, FUZ, IL1RAPL1, OTC, TULP1, FASLG, MAK, IL10RA, TDRD7, PAPSS2, FGF9, STIL, SLCO1B3, POU6F2, PRKRA, MAGT1, PCSK9, TRPM1, CD3D, PER2, FGD4, SERAC1, THRA, PSPH, AP4E1, LRPPRC, ABCC11, PDE8B, IFT43, SMOC2, APTX, FCGR3A, PLOD1, KDM5C, FRMD7, MMP2, PLIN1, RAB18, PNPLA6, DCN, PGM1, CD3E, STIM1, PIP5K1C, AK2, TINF2, RAPSN, ANO6, CNTNAP2, ABCA12, MTRFR, GABRB3, BMP15, SH3BP2, AGL, ESRRB, INF2, RARS2, NDP, DYSF, SETBP1, VPS13A, CCDC50, ADAM17, HPS1, ERCC5, HSPB3, BCS1L, PMS2, CYB5A, KCNV2, GLB1, NDUFA13, SH3TC2, TNNC1, TARDBP, KRT2, FLVCR1, BCO1, MOCS1, MASP2, ERC1, CAT, COL2A1, ATP2A2, SCN4B, ARL6, ALG9, NDUFS4, CRELD1, RAG2, BRIP1, LAMC3, WDR81, AP3B1, LPAR6, TSC2, AP4B1, SRCAP, BCAM, TOPORS, RPS19, MYF6, LIG4, ST3GAL3, SLC6A19, ARHGEF9, MCM4, SLC52A2, FANCA, PYGM, PLPP3, CARD14, DMD, AMER1, UNG, GABBR1, SLC7A7, SIGMAR1, NIPAL4, CNGB3, ACVR2B, SFTPB, SMARCA2, SAR1B, KLKB1, PITPNA, WAS, GALNT3, HESX1, ABCG8, SERPINE1, GNAI3, CD79B, PNKP, ATP7B, CTC1, SEC63, FLNB, HLCS, BUB1B, PALB2, CHRND, PDGFRB, TCIRG1, KCNQ2, MTHFR, SHOC2, EPB41, PARK7, DNAAF3, ATXN2, ALDOA, PCSK1, KCNC2, HARS1, VHL, MECP2, DNAJB2, CFH, PSAP, IFT140, GCKR, GRIN2B, PGK1, GRIA2, GPD1L, SURF1, SERPINA1, IFT172, LTBP2, PRSS12, EHMT1, SERPIND1, ABCG2, GFAP, CCM2, GDI1, SPINK5, KLHDC8B, FUS, NRP2, OTOA, OTX2, RAB27A, PEX13, KANK1, CHRNA2, TCTN3, ASAH1, KNG1, LRRK2, TBC1D24, EPOR, ARHGAP35, PDYN, ASS1, LPIN1, APOC3, TIMP3, LOX, CTNNB1, PQBP1, POMGNT1, KCNE1, LDHB, CFTR, NSUN2, STAT5B, STRADA, HARS2, PHKB, GRM6, CACNA1C, FOXP1, LOXHD1, TBX5, LPIN2, TMEM138, GLI2, SMC3, COL5A2, CACNA2D2, ABHD5, NDUFS1, HK1, EPAS1, PDE6H, BIN1, TCAP, SPECC1L, UCHL1, GRXCR1, ASPM, ATXN1, P3H1, CTSC, SLC17A5, FBLN5, VSX2, BOLA3, UROS, CACNA1S, NPHP4, BPGM, AGTR1, HTRA2, FREM2, KRT9, AP1S2, FOXP3, LIPH, HSD17B10, AKT2, ALOX12B, CIITA, STOX1, AIPL1, FGF10, FASTKD2, VAPB, FOXI1, KCNH2, PEX5, CARD9, PRPF6, SLC16A2, SLC6A3, MYO1E, CASK, CCND1, USB1, SH3PXD2B, SLC35D1, ARID1A, ERLIN2, HSPB8, SYT14, GNPAT, ALG3, KCNA2, ACY1, DDX11, EYA1, ALPL, RS1, FGD1, GLUL, SCP2, APP, CISD2, ACVR1, IRGM, SERPINI1, EPB42, ATP5F1E, CLDN1, ZAP70, MEF2C, CRYBA1, KRT18, AKR1C4, AK1, HMOX1, POLH, KIDINS220, TSPYL1, THRB, FOLR1, SLC25A12, SACS, MED17, BMP5, DCC, ITM2B, KCNQ1, WDR36, GNAT1, SCN1B, ISCU, HELT, GP6, PLA2G5, MYH6, GUCA1B, SLC7A10, DSCAM, FERMT3, CUL7, HMBS, DNM2, CSTA, ARSB, SNIP1, WFS1, IVD, FTL, SCNN1B, TNFRSF1A, DNAAF19, ATXN10, NEK8, TAB2, GATA3, PLPPR4, NDUFS7, ALG13, COG5, PRNP, RFXANK, PANK2, AARS2, GM2A, DMP1, LMNA, DUOXA2, PEX10, DTNA, FAM161A, PLCB1, RP2, WASHC5, DDR2, NFU1, BFSP2, AIFM1, MMADHC, ITGB2, CD40LG, SAG, PDZD7, PAK3, MYBPC3, SUCLA2, HDAC8, PLEC, DIAPH2, POU1F1, DCAF17, FH, IFT80, MCC, CSTB, MTOR, CHRNB2, SDCCAG8, HSD17B4, SLC33A1, FGFR3, NAGLU, BRWD3, STRA6, SLC25A20, EYA4, PDE6G, ODAPH, TCF7L2, DTNBP1, TMEM67, PDE6C, ATP2A1, PKD2, GJB4, SLC4A11, PCDH15, RP9, MCCC1, ORC6, RAB3GAP2, EDA, HPS6, PSAT1, TPMT, IYD, B9D2, NEXN, EFEMP2, FZD6, KIF1B, WHRN, TMEM237, NECTIN4, ERCC8, HAX1, TTC21B, AKAP9, PAX9, TAP2, NOP56, ECM1, MYH3, ELN, NDUFA1, LIPN, PHGDH, CFI, TPM1, NDUFA12, UMOD, ITGA6, RNASEH2C, TCN2, MASTL, CFAP53, DPYS, ITGA7, NT5C3A, CHRDL1, KRIT1, PLCD1, OCA2, ABL1, NEUROG3, DAG1, RXFP2, AAGAB, PEX3, COMP, TGFBR1, SMAD3, SERPINA3, BMPR2, SLC20A2, DMTF1, CEBPE, RXRA, PRPF8, LMNB1, TRIM37, CRBN, GPR179, SLC24A1, DNASE1L3, VPS37A, ZNF674, WNT3, KDR, CHRNG, HFE, SLC26A4, TREM2, RPGR, SCN2A, LIG1, CYCS, COL4A2, TCTN2, MSTN, DHFR, ALDOB, SPATA16, MYO5B, MITF, HSD11B1, QDPR, AGK, DNAAF5, GPC3, SATB2, GLI3, TAPBP, BBS1, AGTR2, RPL11, TPP1, KHDC3L, VLDLR, LRAT, FTCD, HGD, CAV1, SIX6, TRAPPC9, QKI, AVPR2, NPHP3, EVC, F13B, NAGS, ZEB1, LTN1, MMAA, RAB39B, SMO, EIF2B5, CASP10, SEC23A, PAX8, COG8, MMUT, P2RY12, SERPINB6, ITPR1, KRT8, CPAP, SDHAF2, COL1A2, CANT1, COL10A1, KAT6B, SPINK1, CSF3R, IL1B, NNT, COG1, CACNG2, ICOS, SMPX, GLRB, PIGN, PRKCG, RPL26, ARHGEF6, SEMA3E, MED12, DBT, ACTC1, LRTOMT, PMM2, VDR, UMPS, RELN, REN, COL6A1, FBN2, WNT10B, CTNS, C8A, RETREG1, PDE4D, MPO, ACOX1, CD36, FMO3, MC4R, KMT2A, DNM1L, TACR3, PRICKLE1, H6PD, SEMA7A, COX14, MCM6, RBBP8, SOCS3, MRAP, CUL4B, CACNA2D4, GAD1, L2HGDH, PTEN, TMPRSS3, ADAM9, CYP27B1, PTGER4, CRYBB3, DBH, ENAM, TRPS1, FOXM1, WIPF1, OBSL1, LIFR, NUP62, TMPRSS6, KCNJ5, NCSTN, REEP1, HMGCL, B4GALT7, P2RX1, BMPR1A, GCNT2, JAK2, CCR5, SLC11A2, HEXB, KLHL7, RYR1, LIPC, USH1G, COL5A1, CITED2, CC2D1A, GIGYF2, WWOX, CNGA1, APC, CD81, NAA10, FMR1, EXT2, SPTLC2, SNAP25, PNP, TRPV3, RPL5, TYROBP, DST, IRAK4, NDUFAF6, ZFYVE27, CBL, SCARB2, PIKFYVE, GLIS2, DSC2, CRADD, BICC1, CHMP2B, CATSPER1, CLDN14, SLC25A22, NRAS, HRAS, ADAMTSL4, PAX6, D2HGDH, PHF6, AP4M1, PPOX, FZR1, GALT, NDUFS3, PAFAH1B1, DHCR24, ALK, OCRL, GPI, POMT1, CALR3, LDHA, FANCB, GRM7, MMP20, ATXN3, ZFAT, ANKRD26, VRK1, CHRNB1, RNASEH2A, MANBA, KRT5, FANCE, ACAT1, IFT122, ACP5, LCT, SLC6A20, CLCN3, TTPA, TFAP2A, GPD1, ADAR, ACTA2, FZD4, MXI1, CYP19A1, GCH1, PLCB4, CYP2C19, C19orf12, CDAN1, DIS3L2, APOL1, PYCR1, PRKCSH, CHN1, C1QC, CA4, FKTN, TUBA8, STX16, ATP1A3, SMPD1, RHAG, ACVR1B, CXCR4, ALG11, WRAP53, NT5E, RPS24, BMPR1B, TFG, SLC52A3, HADHA, FCGR3B, MAP2K2, KIT, B3GAT3, TIRAP, PURA, GALE, ME2, EDN3, PLEKHM1, SLC36A2, IL17RA, AQP2, AKT3, TSEN2, GATM, NIN, SARS2, FGB, CDK5R1, GSS, SLC5A5, MDM2, SPART, CTH, FKBP14, GCLC, TRIM2, MYLK2, SCN3B, OPA3, ERBB3, SP7, PEPD, SERPINH1, UPK3A, CPOX, RAB7A, GCSH, F10, CYB5R3, KCNQ4, ADK, XK, DPY19L2, BDNF, SIAE, C1GALT1C1, ADAMTS18, KRT16, IDH3B, GJA1, GPR143, MCPH1, C6, PCCB, KIF11, TUBB3, LEMD3, RPS10, CNBP, SLC25A15, DHODH, SF3B4, HGSNAT, HGF, PRPH2, PLEKHG5, CNGA3, MCEE, PDHB, ATIC, RAF1, CA8, TSPAN7, G6PC1, RBM28, TNNI3, WNT4, MYOZ2, AMT, POLR1D, FIG4, GNAS, DSPP, ABCB4, DSC3, CCDC78, MYD88, KLHL3, BLM, TMEM70, NUBPL, DCTN1, EFHC1, KIF7, DSP, HYAL1, GRIN2A, F8, CTSD, IMPDH1, CCS, GYG1, TFAP2B, HBG2, TNFRSF13B, TK2, WNK4, IL17F, MOCS2, PHEX, SFTPA2, AR, MFSD8, ERCC6, TSPAN12, SQSTM1, TBXAS1, SIL1, MEFV, RHO, LYZ, UPB1, PLN, PKP1, FANCF, CYP2C9, SLITRK1, MYH8, EGF, CLCN1, SV2B, FOXG1, FGF8, ATP6V1B1, SEPTIN9, MLH3, OTX1, MYCN, TSFM, B9D1, SLC19A2, B4GALT1, RBPJ, COQ2, UNC13D, APOC2, MMP13, DYNC1H1, COL7A1, GPC6, KIRREL3, CD247, NBEAL2, HIBCH, RAD51, PROK2, MTRR, UBE2A, ARSL, PKLR, CPT2, ABCD4, BSCL2, NCF2, NSMF, CNNM2, POC1A, SYNE2, TPH2, SOD2, CLDN19, OXCT1, MBD5, LAMA2, GSDME, TMCO1, GDNF, ZNF513, IFITM5, DUOX2, GUCY2C, SLC22A5, AARS1, CDH3, PPT1, SLC34A1, F7, DRD2, FECH, FADD, GFPT1, SMC1A, CNNM4, TUSC3, CR2, BAAT, C1QA, EPHA2, NDRG1, DIABLO, SHROOM4, PROP1, POU4F3, HR, IQSEC2, PTGIS, COL9A2, EGFR, TYR, ABCB7, FOXRED1, HCCS, ARID1B, ATP7A, ELOVL4, KCNMA1, SLC25A38, MPL, TSHB, NTRK2, DNAJC19, COCH, TBX4, SLC26A3, GHRHR, IL6, GYS1, CNTN1, CDC6, SLC35C1, SLC25A3, ORAI1, CLDN16, NLGN4X, UROD, KRT6B, ALAD, AFF2, GRHPR, COL9A3, ABCB11, MAT1A, FBXO7, MTMR2, NHEJ1, CAVIN1, KIFBP, MYH9, OAT, CFP, PRDM5, TALDO1, RRM2B, HDAC4, IL2RA, RYR2, GRIP1, ETV6, AKR1D1, NEU1, ALDH5A1, SLCO2A1, TGIF1, IGF1R, CD151, MPZ, BBS10, FTO, AKT1, ANKH, AICDA, SLC12A6, SLC16A12, NDUFS8, FYCO1, CTDP1, BMP2, TTC8, PDCD10, SLC5A2, LCAT, GNPTAB, SP110, TAC3, UQCRB, MAPT, ISLR2, IL12RB1, DLD, HPD, ETFA, RPS26, FLG, CBX2, SI, MCCC2, SMARCE1, DCX, ABCG5, SIX3, EPX, CERKL, PDE6B, ATRX, LMAN1, ASPA, HP, SLC6A5, C2, SOX10, SV2A, LHFPL5, UVSSA, L1CAM, MPV17, HSD17B3, MGP, PTPRC, USH1C, KRT4, SERPINF1, SCN5A, ARSA, BANF1, SLC9A1, PEX16, NR0B1, IHH, MARVELD2, SNAI2, GJB2, RB1, OFD1, PINK1, DHCR7, USH2A, CA12, EIF2B3, GCDH, CYP4F22, KDM8, CLN8, ADCY5, BTD, PRKN, NPHS1, ST3GAL5, ACTN2, KRT12, NIPA1, GSN, ARFGEF2, ORC4, PIK3CA, ATP8B1, MMAB, PSTPIP1, EBP, TBX20, SCNN1G, CACNA1D, COL3A1, EGR2
